Source: Rummagene, which extracts columns of genes from supplementary tables. Genes are given as human symbols even where the study used another organism, and not in the table's order.

Genes (11): MAP2, GAPDH, GFAP, SOX1, OLIG2, ARL2, TUBB3, BCL2, FGF2, AKT3, PAX6
Column: cddis2013195x7.doc-0-Table_S1_A_list_of_primers_used_for_qRT-PCR_and_cloning
Caption: Click here for additional data file

Genes (6): PCCA, SPRYD3, GDPD2, RAB4B, ARL2, SMPD1
Column: cddis2013195a.nxml--Gene_name
Caption: candidate target of miR-195 by all three widely used programs, TargetScan, PicTar and miRanda (**Table 1**)  Genes downregulated in pre-miR-195-transfected SHhES1-NPCs and predicted as miR-195 targets by different algorithmsLOC284260ARL2SMPD1RAB4BGDPD2SPRYD3PCCA

Paper: PMC3702293
